Paper: PMC8534253
Source: Rummagene, which extracts columns of genes from supplementary tables. Genes are given as human symbols even where the study used another organism, and not in the table's order.

Column: cells-10-02652.nxml--Target
Caption: involved in carcinogenesis [35], such as HIF-1α, LSD1, STAT3, CD44, FOXC1, LIN28A and CCNE (**Table 2**)  USP28 protein targetsc-MYCFBXW7c-JUNNOTCH1CLASPINCHK253BP1MDC1LSD1HIF-1aCCNEH2A∆Np63p53UCK1STAT3ZNF304LIN28AFOXC1MTORMCL1CD44
Genes (14): NOTCH1, LIN28A, FOXC1, UCK1, MCL1, ZNF304, CHEK2, MDC1, MTOR, CD44, KDM1A, FBXW7, CCNE1, STAT3
